Paper: PMC13641209 (part 2 of 2)
Gene lists read by software from the paper's tables and supplementary files (Rummagene). Names were converted to human gene symbols, whatever the organism studied; row order is not kept.

Column: iovs-67-11-53_s005.xlsx-NoExpansion_-_Skipped_Exon-Unnamed_2
Genes (777): AARS1 ABCA5 ABHD18 ABHD5 ABI1 ABI3BP ABLIM1 ACBD4 ACSF3 ACSL1 ACSL3 ACSS2 ACTN4 ADAM15 ADCYAP1R1 ADGRL1 AFDN AFTPH AGO2 AHCTF1 AHI1 AKT2 ALDOC AMBRA1 AMMECR1L AMN1 AMPD2 ANAPC15 ANGPTL4 ANK1 ANKHD1-EIF4EBP3 ANKRD36 ANKRD36C ANKRD6 ANKZF1 ANXA2 AOPEP AP1AR AP1G2 APBB2 APBB3 APOLD1 ARHGAP26 ARHGEF1 ARID4A ARL1 ARMC1 ARMC8 ARMCX2 ARRDC3 ASXL1 ATAD2B ATAT1 ATG4D ATG9A ATM ATOSA ATP6V0A2 ATP7A ATP9B ATXN1 ATXN2 ATXN7 AUH BACH1 BAIAP3 BAZ2A BAZ2B BCAR1 BCL3 BCL9L BCO2 BDP1 BKGD BLOC1S6 BLTP2 BMAL1 BMP1 BOD1 BPTF BRAF BRD1 BRD2 BRD8 BROX BRPF3 BRWD1 BRWD3 BTAF1 BTBD10 BTBD9 C12orf75 C16orf46 C1orf52 C22orf39 C2orf92 CAB39L CACNA1A CACNB4 CALD1 CAMLG CAMTA2 CAPRIN2 CARD19 CAST CC2D1A CCDC112 CCDC134 CCDC148 CCDC174 CCDC7 CCDC82 CCNE1 CCNL1 CCNL2 CCNT1 CCNT2 CCP110 CD164 CD300A CD44 CDCA7L CDK10 CDK12 CDK19 CDK2 CDK20 CDON CDS1 CEMIP CEP170 CEP192 CEP350 CEP43 CHD2 CHD6 CHD8 CHD9 CHPF2 CHSY1 CIAO2A CIDEB CIMAP3 CLIP1 CLIP2 CLK4 CNOT1 COL4A3 COL8A1 COX10 COX6B2 CPLANE1 CPLANE2 CRACR2B CREBBP CRYBG3 CRYZ CSF1 CSGALNACT2 CTDP1 CTSB CUL5 CYRIB DBF4B DCAF1 DCAF6 DCAF8 DCLRE1B DCLRE1C DDB2 DDHD1 DDR1 DDX42 DDX50 DECR1 DEDD2 DEF8 DENND4C DEPDC5 DHRS4 DHX33 DIP2C DLG1 DMAC2 DMPK DMXL1 DNAJB6 DNAJC12 DNAJC19 DNAJC25 DNAJC27 DNAJC6 DNAJC7 DNALI1 DNHD1 DNM2 DNMT1 DOCK5 DSTYK DTNBP1 DUS4L DUSP10 DYNC2H1 DYRK1A DYRK4 DZIP1L ECSIT ECT2 EDEM1 EDRF1 EED EEF1AKMT1 EFHD2 EFNA1 EGLN1 EGLN2 EHMT1 EIF2D EIF3M EIF4G1 EIF4G3 EIF5 ELK1 ELMO2 ELOC ELOVL5 ELP2 ELP3 ENO1 ENTR1 EPB41 EPB41L1 EPB41L2 EPB41L5 EPHA2 EPS15 ERBIN ERC1 ERF ERG ERI3 ERMARD ETNK2 EXOC2 EYA3 FAM13A FAM193A FAM221A FAM222B FAM3A FAM53C FARP1 FARP2 FBXL2 FBXO32 FBXO33 FCF1 FGFR2 FHL2 FIGNL1 FKRP FLOT1 FLT3LG FNDC3A FNIP1 FNIP2 FOSL1 FOXK2 FRMPD1 FRYL FUS FZD6 GALE GALNT6 GAPVD1 GARRE1 GATAD2A GBA2 GCLM GFPT2 GK GNE GOLGA2 GOLGA8B GORAB GPCPD1 GPR107 GRB10 GSN GSTP1 GTF2IRD2B GTF3A GUCD1 GZF1 HBP1 HDAC5 HDAC7 HDLBP HECTD4 HERC1 HGSNAT HM13 HMGN1 HMGXB4 HNRNPH1 HPS4 HPS5 HSD17B14 HSF2BP HSPA14 HTT HYCC1 IFNLR1 IFT122 IGF2BP2 IGHMBP2 IKBIP IL11 IL17RC IQCB1 IQSEC1 IQUB IRAK4 IRF1 IRF3 IST1 ITGA10 ITGA2 ITGB4 ITPRID2 IWS1 KANK2 KDM2A KDM6A KDSR KHNYN KIAA0319L KIF13B KIFC3 KMT2E KPNB1 KRABD3 KSR1 KYAT3 LAMTOR3 LARGE1 LCA5 LCOR LEPROT LMAN2L LMBR1 LPGAT1 LPIN2 LRRC43 LSM2 LURAP1L LZTS3 MACF1 MAEA MAFK MAGI1 MAN1C1 MAP3K10 MAP7D1 MAPK8IP3 MATR3 MBD5 MBTD1 MCL1 MED12L MED21 MED25 MET METTL3 MFSD8 MGRN1 MICAL2 MICAL3 MIGA1 MIMS1 MLH1 MLLT10 MLX MLXIP MNAT1 MOV10 MPC1 MPP3 MPRIP MRI1 MROH7 MRPL55 MRS2 MSANTD7 MTA1 MTF2 MTHFD2L MTMR14 MTMR2 MTSS2 MTX3 MVK MYCBP2 MYEF2 MYO10 MYO18A MYO7A N4BP1 N4BP2L2 NAA16 NAA35 NAA38 NAB1 NAB2 NADK NAPB NARS1 NAV1 NAXD NBEA NCAPG2 NCKAP5L NCOA1 NCOA6 NDC1 NDRG2 NDUFAF5 NDUFV3 NEBL NECTIN2 NEK1 NEK11 NEU1 NFASC NFKB1 NFKBIE NFKBIZ NHLRC3 NMNAT3 NOL8 NOP58 NPC1 NPHP3 NPHP4 NPIPB4 NPRL2 NQO2 NRG1 NRIP1 NSDHL NSUN2 NSUN4 NUDT22 NUDT4 NUMB NUP54 NUP58 NUP88 ODF2L OFD1 OGA OPN3 ORMDL1 OTUD6B PACSIN2 PAF1 PARL PARP2 PCM1 PDPR PDXDC1 PDZD2 PER1 PER3 PFKFB4 PGM3 PHC2 PHETA1 PHF2 PHF20 PHF20L1 PHKA1 PHTF2 PI4K2A PI4KB PIBF1 PICALM PITPNB PITPNM2 PKM PLAT PLCB4 PLD3 PLEKHA1 PLEKHA2 PLEKHH1 PLEKHH2 PLSCR1 PMPCB PNISR POLB POLR1C POLR1E POMT1 POU2F1 PPARGC1B PPFIBP1 PPIF PPIP5K1 PPP1R13B PPP2R5C PPP4R3B PPRC1 PREPL PRKAG1 PRKDC PRMT7 PROCR PRORP PRUNE1 PRUNE2 PSME3IP1 PSMG1 PSTK PTBP1 PTBP2 PTCH1 PTGDS PTPN23 PVR RAB17 RAB28 RALGAPA2 RANGAP1 RARB RASA1 RASGRP1 RB1CC1 RBIS RBM41 RBM5 RC3H1 RCN3 RELB REV3L REXO2 RFFL RGL1 RHOBTB3 RIN2 RMP64 RNF111 RNF34 RNF38 RNF8 RORA RPL30 RPLP0 RPP40 RPRD2 RPS6KC1 RREB1 RRP12 RSRC2 RTKN RUFY1 RUNX2 RWDD1 RWDD3 SACK1A SAP30BP SCAMP5 SCRIB SDAD1 SEC14L1 SEC16A SEC31A SEC31B SEMA6D SENP5 SERGEF SERPINH1 SETD2 SH3BP1 SH3PXD2A SIK3 SIN3A SIRAL2 SIRT7 SLC15A4 SLC16A12 SLC16A3 SLC20A1 SLC25A25 SLC25A30 SLC26A6 SLC29A1 SLC35A3 SLMAP SMC5 SMCHD1 SMG7 SMO SNRPA1 SNX14 SNX19 SNX25 SORBS1 SORBS2 SORBS3 SP100 SPATA20 SPEN SPG7 SPRY4 SRP9 SRSF7 SSH1 ST7 ST8SIA5 STAU2 STK36 STK40 STRN3 STYXL1 SUCO SUPT20H SYNE1 SYNGAP1 SYNGR2 SYS1 SYTL1 SYTL4 SZRD1 TACC1 TAF11 TAF2 TAFAZZIN TAMM41 TAPT1 TARS2 TARS3 TASOR2 TATDN3 TBC1D13 TBC1D2B TBCK TCERG1 TCTN1 TCTN3 TEAD2 TENT2 TET2 THTPA TIAM2 TINF2 TLE4 TM2D1 TMEM106C TMEM161B TMEM25 TMEM260 TMEM41A TMEM9B TMTC4 TNFRSF12A TNIK TNK2 TNRC6A TNRC6B TOP3A TP53BP1 TP53I13 TPD52L2 TPM2 TPP2 TPRA1 TRAPPC4 TRIM11 TRIM26 TRIM28 TRIM5 TRIM68 TRPM4 TSC1 TSPAN14 TSPYL2 TTC7A TTLL3 TXNRD1 UBE2A UBE3A UBN1 UBP1 UBR3 UBXN11 UBXN2B ULK4 USP12 USP30 USP35 USP4 USP53 USP9X UTP4 VDR VLDLR VPS26C VRK2 VTI1A WARS1 WASHC2A WASHC4 WDFY2 WDFY3 WDR19 WDR26 WDR54 WDR74 WDR75 WHRN WNK1 WSB1 XPO7 YAF2 YPEL5 ZBTB20 ZC3H11A ZC3H18 ZDHHC17 ZDHHC6 ZFYVE1 ZIK1 ZMAT3 ZMYND8 ZNF117 ZNF160 ZNF185 ZNF197 ZNF227 ZNF248 ZNF250 ZNF254 ZNF260 ZNF263 ZNF317 ZNF326 ZNF34 ZNF35 ZNF350 ZNF383 ZNF385A ZNF410 ZNF415 ZNF417 ZNF439 ZNF461 ZNF468 ZNF502 ZNF525 ZNF532 ZNF551 ZNF638 ZNF641 ZNF654 ZNF655 ZNF664 ZNF75A ZNF761 ZNF776 ZNF778 ZNF780B ZNF783 ZNF862 ZNF880 ZSCAN21 ZZEF1

Column: iovs-67-11-53_s005.xlsx-NoExpansion_-_A3SS-Unnamed_1
Genes (158): AARS1 ABCD4 ABHD17C ACD ACSL3 ADCY6 AFF4 AIP AIRIM AKAP8L AMPD2 ANKRD13A ANKRD13D AP1G2 APBB1 APC ARGLU1 ATIC BAZ2B BBS2 BCL3 BCLAF3 BDH2 BLTP2 C8orf82 CACNA1C CALD1 CCDC106 CCDC82 CDK13 CFAP70 CHKA CIART CNTRL COL12A1 COL7A1 CPLANE2 CTNND1 CYP1A1 D2HGDH DDIT3 DDX3X DDX5 DDX60L DNAJC25 DPM1 ECHDC2 EFNA1 EIF4G1 EMC9 ERBB2 ERCC1 ERCC6L2 EXOC7 EXOSC8 FLOT1 FOXRED1 FUZ GATAD2A GBGT1 GGA2 GPI HECTD1 HECTD4 HINT1 HMGN3 HNRNPA2B1 IFITM2 INO80E INPPL1 INVS KHNYN KLHL18 KMT5B LGALS8 LRP4 LRRC14 MAPDA MAPK8 MCRIP2 MECR MGRN1 MLX MOV10 MPDU1 MPDZ MRPS23 MTCH1 MUS81 NABP1 NEU1 NFYA NUCLEOLIN OFD1 PAAF1 PACSIN3 PER1 PGM3 PHF2 PIH1D1 PLD3 PLEKHA2 POMP PPIP5K1 PPP1R12A PRKAG1 PSEN1 PTBP2 RAB18 RANGAP1 RBM26 RBM5 RETREG2 RGS3 RNF181 RNF44 RPS6KB2 RSRP1 RTKN RTN4 RUFY2 SAP30BP SAT1 SCNN1A SECISBP2 SERF2 SF3B1 SH3BP2 SLC4A11 SPEN SRSF11 SRSF5 TAF11 TAF1D THOC2 TRAPPC12 TRIO TTC31 U2AF1L4 UBA5 UBAP2L UBE2O UNC45A UPF3A USP9X VPS13D WDR26 WDR35 WHRN WSB1 ZBTB24 ZMIZ2 ZMYM2 ZNF236 ZNF346 ZNF568 ZNF846 ZNG1A

Column: iovs-67-11-53_s005.xlsx-NoExpansion_-_A3SS-Unnamed_2
Genes (159): AARS1 ABCD4 ABHD17C ACD ACSL3 ADCY6 AFF4 AIP AIRIM AKAP8L AMPD2 ANKRD13A ANKRD13D AP1G2 APBB1 APC ARGLU1 ATIC BAZ2B BBS2 BCL3 BCLAF3 BDH2 BLTP2 C8orf82 CACNA1C CALD1 CCDC106 CCDC82 CDK13 CFAP70 CHKA CIART CNTRL COL12A1 COL7A1 CPLANE2 CTNND1 CYP1A1 D2HGDH DDIT3 DDX3X DDX5 DDX60L DNAJC25 DPM1 ECHDC2 EFNA1 EIF4G1 EMC9 ERBB2 ERCC1 ERCC6L2 EXOC7 EXOSC8 FLOT1 FOXRED1 FUZ GATAD2A GBGT1 GGA2 GPI HECTD1 HECTD4 HINT1 HMGN3 HNRNPA2B1 IFITM2 INO80E INPPL1 INVS KHNYN KLHL18 KMT5B LGALS8 LRP4 LRRC14 MAPDA MAPK8 MCRIP2 MECR MGRN1 MLX MOV10 MPDU1 MPDZ MRPS23 MTCH1 MUS81 NABP1 NEU1 NFYA NUCLEOLIN OFD1 PAAF1 PACSIN3 PER1 PGM3 PHF2 PIH1D1 PLD3 PLEKHA2 POMP PPIP5K1 PPP1R12A PRKAG1 PSEN1 PTBP2 RAB18 RANGAP1 RBM26 RBM5 RETREG2 RGS3 RNF181 RNF44 RPS6KB2 RSRP1 RTKN RTN4 RUFY2 SAP30BP SAT1 SCNN1A SECISBP2 SERF2 SF3B1 SH3BP2 SLC4A11 SPEN SRSF11 SRSF5 TAF11 TAF1D THOC2 TRAPPC12 TRIO TTC31 U2AF1L4 UBA5 UBAP2L UBE2O UNC45A UPF3A USP9X VPS13D WDR26 WDR35 WHRN WSB1 ZBTB24 ZMIZ2 ZMYM2 ZNF197 ZNF236 ZNF346 ZNF568 ZNF846 ZNG1A

Column: iovs-67-11-53_s005.xlsx-NoExpansion_-_A5SS-Unnamed_1; iovs-67-11-53_s005.xlsx-NoExpansion_-_A5SS-Unnamed_2
Genes (137): ACADM ACTL6A ADAM9 AFDN AHI1 AKAP8L ALS2CL AMPD2 ANAPC5 ANKZF1 AREL1 ARHGAP26 ARRB2 ASPSCR1 B3GLCT BACE2 BAZ2B BBS2 BCLAF3 BLOC1S6 BLTP2 C2orf92 CA12 CCNQ CCNT2 CEP170 CFB CLK4 CNOT1 COL4A3 CPSF7 CRY2 DALRD3 DCUN1D5 DDR1 DHX16 DMKN DNAI7 DNM1L DRAM2 EDEM1 ENO1 ENTPD4 EXOSC2 FAM120A FAS FSTL1 GCC2 GDAP1 GON4L GORAB GSTM2 IL17RC ING4 JAKMIP3 KMT2A MAP3K14 MRPL33 MTCH1 MYOC NAA16 NABP1 NARF NCOA3 NFYC NKAPD1 NOL8 ODF2 P4HB PFKP PIGG PITPNA PKP4 PLAGL1 PLCE1 PNISR POLL RACK1 RAD51C RANBP10 RASL11A RB1CC1 RMND5B RPL41 RPS6KB2 RSRP1 RTEL1 RUSC1 SEPTIN4 SFSWAP SH2B1 SH3TC1 SIPA1L2 SLC20A1 SLC25A1 SLC25A37 SLC4A11 SMIM19 SNRNP70 STAMBP STAP2 STARD3 TAF11 TAF6 TBC1D20 TBC1D9B TEX9 TGFB1 THAP5 TIMM21 TMEM106C TMEM150A TMEM161B TMEM175 TMEM260 TRO TSPYL2 TTC19 TTC7A TTLL3 TUBGCP4 UBP1 ULK3 UPF1 USP4 VLDLR VPS41 YJU2B ZFPL1 ZNF160 ZNF207 ZNF266 ZNF384 ZNF550 ZNF596 ZNF780A ZZEF1

Column: iovs-67-11-53_s005.xlsx-NoExpansion_-_MXE-Unnamed_1; iovs-67-11-53_s005.xlsx-NoExpansion_-_MXE-Unnamed_2
Genes (161): AATF ABHD12 ABHD18 ACACA AKAP8L ALMS1 AMBRA1 ANKRD6 ANXA2 ANXA6 AP1G2 APTX ATOSA ATP6V0A1 ATP7A ATXN2 B3GLCT BPTF BRD1 BRPF3 C1orf35 C2CD5 CA12 CAPN7 CASP10 CATSPER2 CDK14 CHTOP COL12A1 COL8A1 CRIM1 CRTC2 CRYZ CUL2 DDX17 DNM1L DOCK9 DPM1 DRC4 DRC9 DYNC1LI1 ELP2 ERBIN FANCL FCHSD1 FGF7 FKBP15 FNDC3A GATAD2A GNB1 GOLGA2 GOLGB1 GPD2 GRB10 HLA-A IQUB KARS1 KIFC3 LIG1 LMO7 LRRC42 MAPK10 MARK3 MATCAP2 MIB2 MICU3 MLX MSI2 MSRA MYCBP2 NAA35 NAPB NGLY1 NIPA2 NKTR NPRL3 NRG1 NUP58 OFD1 PAPSS1 PCCB PER1 PEX7 PFKM PHACTR2 PHACTR4 PIKFYVE PITHD1 PKNOX2 POU6F2 PPRC1 PRDM4 PRDM5 PRKRIP1 PRUNE2 RAB29 RAB6A RANGAP1 RCOR3 RFXANK RPAIN RPS6KC1 RSRC2 RTN4 SEC31B SENP5 SETD2 SHC2 SKP2 SLC16A12 SLC25A33 SLC35A3 SLC7A6OS SNRPN SPATS2L SQLE SSH1 ST3GAL4 STARD10 STT3B SYTL4 TCF7L2 TFDP1 TLE4 TMEM184B TMEM25 TMEM71 TMEM87B TMX2 TNRC6A TP53BP2 TPD52L2 TPM2 TPP2 TRA2A TRIOBP TUBD1 TVP23C-CDRT4 UBE2F UBE3A UBXN7 UNG URGCP-MRPS24 VEZT VPS41 VPS53 WNK1 ZDBF2 ZDHHC20 ZFYVE27 ZMAT3 ZMYM5 ZNF140 ZNF250 ZNF410 ZNF415 ZNF451 ZNF559 ZNF610 ZNF638 ZNF664

Column: iovs-67-11-53_s005.xlsx-NoExpansion_-_Retained_Intron-Unnamed_1
Genes (452): AASS ABCA7 ABHD17C ACADVL ACD ACP6 ACSF2 ACSS2 ACTA2 ADAMTS1 ADARB1 ADSL AHCYL1 AKAP8L ALG5 ALS2CL AMDHD2 AMPD2 AMT ANAPC4 ANAPC5 ANKRD36 AP1G2 AP2M1 AP3B2 ARFRP1 ARGLU1 ARHGEF16 ARHGEF19 ARL16 ARL6IP4 ARMC10 ARRDC2 ASPSCR1 ASXL1 ATAT1 ATG16L1 ATG16L2 ATP5MC1 ATP5MK ATXN2L BAZ2A BBS2 BCLAF1 BCS1L BDH2 BEST1 BTBD3 C1orf159 C1orf35 CACNB3 CACNB4 CACTIN CARD19 CASP1 CC2D1A CC2D1B CCAR2 CCDC14 CCDC180 CCDC183 CCDC24 CCT4 CD55 CDC42SE1 CDK11A CDK20 CDK5RAP3 CELF2 CENPT CEP120 CFAP119 CFAP70 CFB CGNL1 CHD6 CHKB CIAO1 CIRBP CLCN2 CLK1 CLK3 CLK4 CLMN CNBP COG2 COG4 COL1A1 COL4A3 COL5A2 COL7A1 COMMD3 COMTD1 COPS5 CPAMD8 CPSF7 CRACR2B CRELD1 CSNK1D CSTF3 CTSA CTSV CXXC1 CYB5R3 CYP4V2 DALRD3 DCTN2 DDX17 DDX39B DDX47 DDX5 DENND5A DESI1 DGCR8 DHX8 DIMT1 DLG1 DMKN DNAJC19 DNPH1 DPH1 DSN1 DST DUS3L DYNLT3 ECHDC2 ECSIT EDF1 EEF1B2 EFHC1 EGLN2 EIF5B ENOSF1 EPG5 ERCC3 ESRP2 ETNPPL EXOSC2 EXOSC8 FAHD2B FAM111A FANCG FARP1 FAS FASTK FBN1 FBXO44 FLNA FLOT1 FNDC3A FTSJ3 FUS G3BP1 GALT GARRE1 GARS1 GBF1 GBGT1 GET4 GGCX GNB1L GORAB GPATCH4 GPKOW GPS2 GSR HAGHL HARS1 HARS2 HDAC1 HDAC3 HDGF HINT1 HIP1R HLA-DRB1 HPS4 IDH3A IDH3B IFRD2 IFT27 IL17RB IL17RC ILK IMPDH1 ING4 INTS8 IRF3 ITGA10 ITPRID2 JAG1 JMJD8 KAZN KDM3A KIAA0319L KIF5C KLF4 KMT2B KMT5B KRT15 LAMB1 LARP1B LAS1L LDHD LOC102723564 LRCH4 LRRC51 LSR MAMDC4 MAN2B1 MAN2C1 MARS1 MATR3 MBD4 MDC1 MDGA1 MDN1 MED12L MED14 METTL17 MFF MFN2 MGP MIA3 MNMIP1 MOB2 MRC2 MRPS22 MRPS5 MTCH1 MTMR3 MTX1 MYBPH MYD88 MYH9 MYL6 MYLK MYO15B MYSM1 NAA10 NAPB NAPRT NAV1 NDRG2 NDRG4 NDUFA3 NECAB3 NEK8 NEK9 NEU1 NHERF2 NICN1 NKTR NMT1 NOC3L NOP2 NPHP4 NPRL2 NPTN NR2C1 NRBP1 NUP54 NXF1 OGDHL ORMDL1 OSGEP OXA1L P4HTM PACS2 PCBP4 PCK2 PCYT1A PEX1 PFKL PGAM5 PGM3 PHC2 PHF8 PHIP PHPT1 PIAS3 PIK3CD PITPNM1 PLAGL1 PLCD1 PLCD4 PLD2 PLK3 PLXNB1 PMPCA PMS2 PNKP PNPT1 POLA2 POLR3F POMT1 POMT2 PORCN PPIE PPP4R1 PPP4R3B PSMC6 PSMD13 PSME4 PTBP2 PTPN18 PTPRS PVR PWWP3A PXYLP1 PYCR2 RAB24 RANGAP1 RAP1GAP RARS2 RBM17 RBM25 RBM6 RBMX RELL2 REV1 RFNG RFXANK RGL2 RGP1 RHOT2 RIF1 RIPOR2 RND1 RNF115 RNF123 RNF181 RNF215 RNPS1 RPGR RPL41 RPLP0 RPS9 RPSA RSRP1 RXRB SAA1 SBF1 SCARB2 SCD SCHIP1 SCNN1A SCRIB SDCCAG8 SDR39U1 SEC31A SEC63 SELENBP1 SEMA6C SEPTIN4 SETD5 SETDB1 SF3B1 SH2B1 SHFL SHMT2 SIDT2 SIRT7 SKIC3 SKP2 SLC22A5 SLC4A3 SLIRP SMAD4 SMARCD1 SMARCD3 SMS SNRPE SNX27 SPPL2A SPSB3 SRRM1 SRSF5 SRSF7 SSH1 SUGP2 SUN1 SUPT7L SYMPK SYNE2 SYNE4 SYVN1 SZT2 TACO1 TAF1 TAF11 TAF15 TAF1D TAOK2 TASOR2 TATDN1 TBC1D20 TBC1D9B TCTN1 TCTN3 TGFB1I1 TGIF2-RAB5IF TIMM17B TK2 TMEM116 TMEM120A TMEM138 TNFRSF12A TPM1 TRAK1 TRIM22 TRIM25 TRIM33 TRPT1 TSPYL2 TSTD1 TTC14 TTLL3 TUBGCP4 TUBGCP6 U2AF1L4 UBXN11 UCKL1 UHRF2 UNC13B UNC45A UQCRH UQCRQ USP34 USP8 VARS1 VILL VPS28 VPS33B VPS39 VPS41 WDR12 WDR45 WDR46 WDR55 WDR59 WDR6 WDR81 WSB1 ZBED6 ZDHHC6 ZFPL1 ZMIZ2 ZMYM2 ZNF335 ZNF568 ZNF783 ZSWIM8

Column: iovs-67-11-53_s005.xlsx-NoExpansion_-_Retained_Intron-Unnamed_2
Genes (452): AASS ABCA7 ABHD17C ACADVL ACD ACP6 ACSF2 ACSS2 ACTA2 ADAMTS1 ADARB1 ADSL AHCYL1 AKAP8L ALG5 ALS2CL AMDHD2 AMPD2 AMT ANAPC4 ANAPC5 ANKRD36 AP1G2 AP2M1 AP3B2 ARFRP1 ARGLU1 ARHGEF16 ARHGEF19 ARL16 ARL6IP4 ARMC10 ARRDC2 ASPSCR1 ASXL1 ATAT1 ATG16L1 ATG16L2 ATP5MC1 ATP5MK ATXN2L BAZ2A BBS2 BCLAF1 BCS1L BDH2 BEST1 BTBD3 C1orf159 C1orf35 CACNB3 CACNB4 CACTIN CARD19 CASP1 CC2D1A CC2D1B CCAR2 CCDC14 CCDC180 CCDC183 CCDC24 CCT4 CD55 CDC42SE1 CDK11A CDK20 CDK5RAP3 CELF2 CENPT CEP120 CFAP119 CFAP70 CFB CGNL1 CHD6 CHKB CIAO1 CIRBP CLCN2 CLK1 CLK3 CLK4 CLMN CNBP COG2 COG4 COL1A1 COL4A3 COL5A2 COL7A1 COMMD3 COMTD1 COPS5 CPAMD8 CPSF7 CRACR2B CRELD1 CSNK1D CSTF3 CTSA CTSV CXXC1 CYB5R3 CYP4V2 DALRD3 DCTN2 DDX17 DDX39B DDX47 DDX5 DENND5A DESI1 DGCR8 DHX8 DIMT1 DLG1 DMKN DNAJC19 DNPH1 DPH1 DSN1 DST DUS3L DYNLT3 ECHDC2 ECSIT EDF1 EEF1B2 EFHC1 EGLN2 EIF5B ENOSF1 EPG5 ERCC3 ESRP2 ETNPPL EXOSC2 EXOSC8 FAHD2B FAM111A FANCG FARP1 FAS FASTK FBN1 FBXO44 FLNA FLOT1 FNDC3A FTSJ3 FUS G3BP1 GALT GARRE1 GARS1 GBF1 GBGT1 GET4 GGCX GNB1L GORAB GPATCH4 GPKOW GPS2 GSR HAGHL HARS1 HARS2 HDAC1 HDAC3 HDGF HINT1 HIP1R HLA-DRB1 HPS4 IDH3A IDH3B IFRD2 IFT27 IL17RB IL17RC ILK IMPDH1 ING4 INTS8 IRF3 ITGA10 ITPRID2 JAG1 JMJD8 KAZN KDM3A KIAA0319L KIF5C KLF4 KMT2B KMT5B KRT15 LAMB1 LARP1B LAS1L LDHD LRCH4 LRRC51 LSR MAMDC4 MAN2B1 MAN2C1 MARS1 MATR3 MBD4 MDC1 MDGA1 MDN1 MED12L MED14 METTL17 MFF MFN2 MGP MIA3 MNMIP1 MOB2 MRC2 MRPS22 MRPS5 MTCH1 MTMR3 MTX1 MYBPH MYD88 MYH9 MYL6 MYLK MYO15B MYSM1 NAA10 NAPB NAPRT NAV1 NDRG2 NDRG4 NDUFA3 NECAB3 NEK8 NEK9 NEU1 NHERF2 NICN1 NKTR NMT1 NOC3L NOP2 NPHP4 NPRL2 NPTN NR2C1 NRBP1 NUP54 NXF1 OGDHL ORMDL1 OSGEP OXA1L P4HTM PACS2 PAXX PCBP4 PCK2 PCYT1A PEX1 PFKL PGAM5 PGM3 PHC2 PHF8 PHIP PHPT1 PIAS3 PIK3CD PITPNM1 PLAGL1 PLCD1 PLCD4 PLD2 PLK3 PLXNB1 PMPCA PMS2 PNKP PNPT1 POLA2 POLR3F POMT1 POMT2 PORCN PPIE PPP4R1 PPP4R3B PSMC6 PSMD13 PSME4 PTBP2 PTPN18 PTPRS PVR PWWP3A PXYLP1 PYCR2 RAB24 RANGAP1 RAP1GAP RARS2 RBM17 RBM25 RBM6 RBMX RELL2 REV1 RFNG RFXANK RGL2 RGP1 RHOT2 RIF1 RIPOR2 RND1 RNF115 RNF123 RNF181 RNF215 RNPS1 RPGR RPL41 RPLP0 RPS9 RPSA RSRP1 RXRB SAA1 SBF1 SCARB2 SCD SCHIP1 SCNN1A SCRIB SDCCAG8 SDR39U1 SEC31A SEC63 SELENBP1 SEMA6C SEPTIN4 SETD5 SETDB1 SF3B1 SH2B1 SHFL SHMT2 SIDT2 SIRT7 SKIC3 SKP2 SLC22A5 SLC4A3 SLIRP SMAD4 SMARCD1 SMARCD3 SMS SNRPE SNX27 SPPL2A SPSB3 SRRM1 SRSF5 SRSF7 SSH1 SUGP2 SUN1 SUPT7L SYMPK SYNE2 SYNE4 SYVN1 SZT2 TACO1 TAF1 TAF11 TAF15 TAF1D TAOK2 TASOR2 TATDN1 TBC1D20 TBC1D9B TCTN1 TCTN3 TGFB1I1 TGIF2-RAB5IF TIMM17B TK2 TMEM116 TMEM120A TMEM138 TNFRSF12A TPM1 TRAK1 TRIM22 TRIM25 TRIM33 TRPT1 TSPYL2 TSTD1 TTC14 TTLL3 TUBGCP4 TUBGCP6 U2AF1L4 UBXN11 UCKL1 UHRF2 UNC13B UNC45A UQCRH UQCRQ USP34 USP8 VARS1 VILL VPS28 VPS33B VPS39 VPS41 WDR12 WDR45 WDR46 WDR55 WDR59 WDR6 WDR81 WSB1 ZBED6 ZDHHC6 ZFPL1 ZMIZ2 ZMYM2 ZNF335 ZNF568 ZNF783 ZSWIM8
